Paper: PMC11363685
Source: Rummagene, which extracts columns of genes from supplementary tables. Genes are given as human symbols even where the study used another organism, and not in the table's order.

Column: 12906_2024_Article_4589.nxml-Table_2-Name; 12906_2024_Article_4589.nxml-Table_3-Name
Genes (15): SRC, ESR1, HTR2A, F2R, DRD2, SLC6A4, HTR7, PIK3CA, ADRB2, PDGFRB, LRRK2, DRD4, PRKCD, AKT1, ADRA2A
